Source: Rummagene, which extracts columns of genes from supplementary tables. Genes are given as human symbols even where the study used another organism, and not in the table's order.

Genes (8): EFNA3 EFNA4 ESR1 FOXC1 EFNA5 HGF ROCK2 EFNA2
Column: nihms-2116707.nxml-Table_2-Upstreamregulator

Genes (27): MXD1 NCSTN IRF4 STAT1 CSF2 XBP1 SCD IFNG EFNA4 EFNA5 GAST SERPINB7 RNF5 NUPR1 AGT CDKN2A RBM47 SYVN1 FOXC1 EFNA3 PRDM1 CEBPB HGF AIM2 USP22 C5AR1 TBX3
Column: NIHMS2116707-supplement-1.xlsx-Suppl_Table_S4-Supplemental_Table_S4_-_Top_50_Upstream_regulators

Paper: PMC12599537
